Paper: PMC12256797
Source: Rummagene, which extracts columns of genes from supplementary tables. Genes are given as human symbols even where the study used another organism, and not in the table's order.

Column: main.nxml-Table_1-Gene
Genes (11): HBE1, HBG1, MMP26, OR51A7, OR51V1, OR52D1, OR52E1, OR52E2, OR52H1, PNPLA3, UGT1A6

Column: mmc2.xlsx-Table-S5-Gene
Genes (87): ADAMTS16, ALDH5A1, APOA5, APOH, AVL9, BCAR3, C19orf38, CACNA2D3, CCDC146, CCDC171, CFTR, CHRDL2, CHRM3, CHSY3, CLASP1, CLTA, CPN2, CPO, CSMD1, CTIF, CTNNA2, DEPDC5, DSCAML1, ESRRG, FAM184A, FHIT, FOXK2, GFPT1, GMDS, HBE1, HBG1, HERC1, HS6ST3, IER2, IGF2R, IQSEC3, KANSL3, KIAA1549, KIF25, LSP1, MBD2, MMEL1, MMP26, MTCL2, MTHFR, MYO16, MYO3B, NASP, NGF, NKAIN1, OR51A7, OR51B6, OR51M1, OR51V1, OR52D1, OR52E1, OR52E2, OR52H1, PCDH15, PKHD1, PNPLA3, PRKG2, PRKN, PTPRN2, RASGEF1B, RNF151, RNF7, RTN3, SGCZ, SLC13A1, SLC5A9, SLC7A9, SLC8A1, SMARCA4, SNX5, SPECC1L, ST6GALNAC3, STX8, TAF8, TP53BP2, TRIM6, TRIM68, UBE2E2, UGT1A6, VPS13D, WWOX, ZNF469
